Gene lists read by software from the paper's tables and supplementary files (Rummagene). Names were converted to human gene symbols, whatever the organism studied; row order is not kept.

Genes (13): OFD1, IFT140, CPLANE1, DYNC2H1, MKS1, KIF7, WDR35, C2CD3, EVC2, IFT122, TMEM67, EVC, BBS1
Column: v1.xml-Table_1-Localization_oncilium

Paper: PMC11911094
